Paper: PMC10950290
Gene lists read by software from the paper's tables and supplementary files (Rummagene). Names were converted to human gene symbols, whatever the organism studied; row order is not kept.

Column: KMCO_11_2326699.nxml-Table_1-Gene_s
Genes (6): PHKA1, CDK4, AURKA, HSPD1, YWHAE, ABCE1

Column: KMCO_A_2326699_SM7868.docx-1-DEG_s
Genes (12): CDKN1B, CCND2, BCL2, CDK4, YWHAE, CDKN2B, AURKA, ABCE1, HSPD1, CCND1, CCNE1, PHKA1
